Paper: PMC12080401
Source: Rummagene, which extracts columns of genes from supplementary tables. Genes are given as human symbols even where the study used another organism, and not in the table's order.

Column: ijbsv21p3183.nxml-Table_1-Snail1_E3_ubiquitin_ligase
Genes (14): FBXL14, TRIM21, FBXL5, PPIL2, FBXL8, FBXO22, FBXO31, MARCHF2, FBXO11, HECTD1, TRIM50, FBXW7, SPSB3, FBXO45

Column: ijbsv21p3183.nxml-Table_2-Snail1_deubiquitinase
Genes (21): OTUB1, USP22, USP37, USP9X, EIF3H, USP36, OTUD4, USP26, USP18, USP29, USP27X, USP11, USP5, USP10, USP47, USP3, USP30, USP35, PSMD14, USP1, USP28
